Paper: PMC7101203
Gene lists read by software from the paper's tables and supplementary files (Rummagene). Names were converted to human gene symbols, whatever the organism studied; row order is not kept.

Column: medscimonit-26-e922107.nxml--Blue_module
Caption: Hub genes in blue and turquoise module (|MM|>0.85 and |GS|>0.3)GeneLRRN4LINC01105DAB2CELF2LAMA4SPOCK1PAPSS2DAPK1PROCRPKD2GSDMEIGFBP6THBDKDRFRYGNG11ABCA8GPRASP1GFPT2RNASE4CALB2BCHENPY1RGHRECM2ARHGAP6WNT2BPTGISLGALS2MAFSYNE1PLPP1TCEAL2TBC1D2BPDE8BATP10DTFPICHN2BICC1DIXDC1DIRAS3OLFML1CSGALNACT1PDGFDRADXKLF2SMPD3PPP1R3BOGNABI3BPITLN1MGARPARHGAP18DDR2ANTXR2LIX1LMCCTBRG1PTPN21CNRIP1PPM1KMEDAGLINC01279PLEKHH2SLC30A4TCEAL3CDONTCEAL7ERN1MUM1L1RNASELDOCK5RBMS3HAND2-AS1DTWD1IFFO1
Genes (76): AURKA BUB1 BUB1B CCNA2 CCNB1 CCNB2 CDC20 CDCA3 CDCA8 CDK1 CENPF CENPL CENPU CEP55 CKS1B CKS2 CRABP2 CSE1L DEPDC1B DLGAP5 DTL ECT2 EIF4G1 EIF6 EZH2 FANCD2 FEN1 GINS1 HMGA1 HNRNPAB KIF11 KIF14 KIF15 KIF20A KIF23 KIF4A LSM4 MAD2L1 MCM2 MCM4 MELK MRPL15 MTHFD2 NDC80 NEK2 NR2F6 NUF2 NUSAP1 PCLAF PCNA POC1A PRC1 PSAT1 PSRC1 PTTG1 PUF60 RACGAP1 RAD51AP1 RCC2 RPL39L SAC3D1 SACK1D SCRIB SLC25A33 SLC52A2 SMC4 STIL TACC3 TOP2A TPX2 TRIP13 TTK UBE2C UBE2T XPOT ZWINT

Column: medscimonit-26-e922107.nxml--Unnamed_3
Genes (74): ABCA8 ABI3BP ANTXR2 ARHGAP18 ARHGAP6 ATP10D BCHE BICC1 CALB2 CCDC80 CDON CELF2 CHN2 CNRIP1 CSGALNACT1 DAB2 DAPK1 DDR2 DIRAS3 DIXDC1 DOCK5 DTWD1 ECM2 ERN1 FRY FYRD1 GFPT2 GHR GNG11 GPRASP1 GSDME IFFO1 IGFBP6 ITLN1 KDR KLF2 LAMA4 LGALS2 LIX1L LRRN4 MAF MCC MEDAG MGARP NPY1R OGN OLFML1 PAPSS2 PDE8B PDGFD PKD2 PLEKHH2 PLPP1 PPM1K PPP1R3B PROCR PTGIS PTPN21 PWWP3B RADX RBMS3 RNASE4 RNASEL SLC30A4 SMPD3 SPOCK1 SYNE1 TBC1D2B TCEAL2 TCEAL3 TCEAL7 TFPI THBD WNT2B
